Paper: PMC11319670
Source: Rummagene, which extracts columns of genes from supplementary tables. Genes are given as human symbols even where the study used another organism, and not in the table's order.

Column: 41598_2024_69639_MOESM2_ESM.xlsx-Sheet1-Supplementary_Table_1_Methylation-related_genes
Genes (55): ALKBH1, ALKBH3, ALKBH5, ALYREF, CBLL1, DNMT1, DNMT3A, DNMT3B, ELAVL1, FMR1, FTO, HNRNPA2B1, HNRNPC, IGF2BP1, IGF2BP2, IGF2BP3, IGFBP1, IGFBP2, IGFBP3, LRPPRC, METTL1, METTL14, METTL16, METTL3, NOP2, NSUN2, NSUN3, NSUN4, NSUN5, NSUN6, NSUN7, RAMAC, RBM15, RBM15B, RBMX, RNMT, SAMTOR, TET1, TET2, TET3, TRMT10C, TRMT112, TRMT6, TRMT61A, TRMT61B, VIRMA, WDR4, WTAP, YBX1, YTHDC1, YTHDC2, YTHDF1, YTHDF2, YTHDF3, ZC3H13
